Source: Rummagene, which extracts columns of genes from supplementary tables. Genes are given as human symbols even where the study used another organism, and not in the table's order.

Genes (1475): A4GNT AACS AADACL2 ABCA10 ABCA13 ABCA4 ABCA8 ABCB4 ABCC6 ABHD17B ABI3 ABI3BP ABL1 ABLIM1 ACP3 ACSL6 ACSM2A ACVR1 ADAM12 ADAP2 ADCK5 ADGRA3 ADGRB3 ADGRF5 ADGRL3 ADIPOR1 ADPRHL1 ADRA2A ADRB1 AFAP1 AFF3 AFG1L AGAP3 AGO2 AGRN AGXT2 AHCY AHDC1 AHI1 AHNAK2 AIDA AKR7L ALKBH2 ALMS1 ALOX15 ALPL AMER2 AMIGO3 AMOTL2 AMPD1 AMTN ANAPC1 ANAPC2 ANGEL1 ANGEL2 ANK2 ANKHD1 ANKLE1 ANKRD12 ANKRD18A ANKRD30A ANKRD33B ANKRD36B ANKRD36C ANKRD40CL ANKRD50 ANLN ANXA3 AOPEP APAF1 APBB3 APEX2 APLF APOB APP AQP1 ARFGEF2 ARFGEF3 ARG2 ARHGAP22 ARHGAP27 ARHGAP5 ARHGEF10 ARHGEF2 ARHGEF40 ARID4A ARL13B ARMC8 ARMCX1 ARMCX5-GPRASP2 ARMH3 ARPC1A ARPP21 ARX ASPM ASPSCR1 ASTN1 ATAD2 ATAD2B ATF5 ATF7IP2 ATG14 ATG2B ATG4B ATM ATP10B ATP11A ATP12A ATP13A1 ATP2C1 ATP5F1A ATPAF2 ATRNL1 ATXN7L1 AVPR1A AWAT2 BANF2 BANP BARHL1 BAZ2B BBS9 BCDIN3D BCL2A1 BCR BEGAIN BFSP1 BHLHE40 BICD1 BLTP1 BMP3 BORA BRAF BRCA2 BRD9 BRINP2 BTBD7 BUB1 BUD13 BZW2 C10orf88 C11orf58 C11orf65 C14orf93 C16orf89 C19orf81 C1orf115 C1orf94 C20orf141 C20orf203 C2CD2 C3orf52 C4orf50 C5 C5orf46 C8A CA1 CA5B CA8 CAB39 CACNA1D CACNA1E CACNA1G CACNA2D1 CACNB1 CADPS CALCOCO1 CALCR CALR CALU CAPN2 CAPN9 CAPNS2 CAPS2 CARD11 CARM1 CASQ1 CASS4 CATSPER1 CATSPERG CBL CBLB CC2D1A CC2D2A CCDC137 CCDC17 CCDC175 CCDC185 CCDC190 CCDC62 CCDC7 CCDC88A CCDC97 CCKBR CCNL1 CCNL2 CCP110 CCT6A CCT8 CCZ1B CD163 CD4 CD44 CD5 CDADC1 CDC27 CDC42EP1 CDC42SE2 CDH10 CDH11 CDH17 CDH6 CDKN2AIP CDON CDS2 CEACAM6 CECR2 CELF6 CELSR1 CENPB CEP250 CEP350 CEP55 CEP76 CEP83 CERCAM CERT1 CFAP299 CFAP44 CFAP58 CFAP70 CFAP92 CFAP99 CFHR3 CFTR CGNL1 CHCHD10 CHCHD7 CHD4 CHD6 CHEK2 CHIT1 CHL1 CHORDC1 CHRNA4 CHST11 CHSY3 CIAO2A CILP2 CINP CIRBP CIROP CKLF CKMT2 CLCA2 CLEC14A CLIP2 CLTRN CLYBL CMBL CMSS1 CNDP1 CNGA2 CNGA3 CNOT1 CNPY3 CNTN4 CNTNAP5 CNTRL COG5 COG8 COL11A1 COL15A1 COL19A1 COL1A2 COL4A6 COL6A6 COMT COPB1 COPB2 COQ8A CORO2A CORO6 CPAMD8 CPLANE1 CPNE6 CPSF3 CR1 CRACD CRAMP1 CRBN CRISPLD2 CROCC2 CRTC1 CRYGS CSMD1 CSMD3 CTBP1 CTBP2 CTNND2 CTSB CTSO CTTNBP2 CTTNBP2NL CUBN CUL9 CUZD1 CYBA CYP11B1 CYP24A1 CYP2E1 CYP3A7 CYP4F22 DACH1 DACT1 DAP3 DCDC1 DCHS1 DCLK1 DCLK2 DCP1A DCTN2 DCTN4 DCX DDX3X DEFB132 DEFB135 DENND4C DENND5B DEPDC1 DGKE DGKH DHRS2 DHX15 DHX34 DHX35 DHX57 DIAPH2 DIDO1 DIP2C DIS3L2 DISC1 DLG2 DLGAP3 DLK1 DLL4 DMBT1 DMD DMGDH DNAH12 DNAH14 DNAH5 DNAH8 DNAH9 DNAJC1 DNAJC3 DNHD1 DOCK1 DOCK2 DOCK7 DOP1B DPH7 DPP4 DPP7 DPP8 DSC3 DSE DSP DUSP11 DYNC1LI1 DYNC2H1 EBF4 EBP ECEL1 ECM2 EFCAB12 EFCAB6 EFCAB9 EFL1 EFR3B EGFL8 EIF1B EIF2B2 EIF4E3 EIF4G1 EIF4G2 ELANE EML1 ENAM ENPEP EP300 EPB41L3 EPB42 EPG5 EPOP EPPK1 EPX ERBB2 ERBB3 ERCC4 ERCC5 ERCC6 ERN1 ERN2 ESRRB ESYT1 EXD3 EXO1 EXOC3L1 EYA4 F13B FAAP100 FAM117B FAM135B FAM13A FAM151B FAM161B FAM178B FAM20A FAM90A1 FAM90A26 FAM9C FAN1 FAP FASN FAT3 FAT4 FBXL13 FBXO38 FBXO4 FBXO5 FBXW5 FCHO1 FCHSD2 FCRLA FERMT2 FGD6 FGFR1OP2 FGFR2 FGFRL1 FIP1L1 FITM2 FKBP5 FLG FLI1 FMN1 FMN2 FMNL2 FNDC1 FNDC4 FNDC7 FNIP1 FOXF1 FOXJ2 FOXM1 FOXO1 FOXQ1 FPGS FPGT FPR2 FREM1 FRG1 FRG2C FSCN3 FSD2 FSHR FSIP2 FSTL5 FTSJ3 FUS FYN FZD8 GABPA GABPB1 GABRA6 GABRG2 GABRR1 GAGE10 GAL3ST3 GALNT1 GALNT17 GAMT GANAB GAS2L2 GATA2 GATA3 GATAD2A GCLM GDA GDPGP1 GFPT2 GGH GGN GIGYF2 GJD2 GJD4 GLDC GLUD1 GNAQ GNB1L GNB5 GOLGA6L2 GOLGA6L4 GOLGA6L6 GOLGA8H GOLGA8K GOLIM4 GON4L GP6 GPAA1 GPN2 GPR107 GPR32 GPR50 GPRC6A GRAMD1A GRB2 GREB1 GREM2 GRHL1 GRIA1 GRIA3 GRIN2B GRIN2D GRIPAP1 GSAP GSDMB GSDMD GSPT2 GSR GSTM1 GTF2B GTF2IRD2 GTF3C1 GUCY2C GZMB H1-3 H1-5 H2AC17 HACD2 HARBI1 HCFC2 HDAC4 HDGFL3 HDX HECTD1 HELZ2 HERC2 HHAT HIF1A HIGD2B HIVEP1 HJURP HLA-B HLA-G HMCN2 HMGCS2 HMGN4 HMGN5 HORMAD1 HOXD11 HP1BP3 HSD17B4 HSPA4L HSPD1 HSPH1 HTT HUWE1 ICAM4 ICE2 IDE IFI16 IGF1R IGF2BP3 IGFN1 IGSF1 IGSF10 IGSF8 IL12RB2 IL1RAPL1 IL22 ILDR1 ILKAP IMP4 IMPDH1 ING2 INO80 INPP5F INTS3 INTU IP6K1 IRF2BP2 ISLR2 ITGA1 ITGA2 ITGA4 ITGA8 ITIH5 ITPRID2 IVD JAKMIP1 JAML JARID2 JAZF1 JHY KANK1 KATNA1 KBTBD7 KCNA10 KCNB1 KCNC2 KCND1 KCNJ13 KCNQ2 KCNQ3 KCNT1 KCP KCTD13 KCTD15 KCTD5 KDM3B KDM4B KHNYN KIAA0040 KIAA0930 KIAA1217 KIAA1614 KIF14 KIF1C KIF27 KIF4B KIF7 KIFC1 KIFC3 KLC4 KLF17 KLHDC1 KLHL1 KLHL12 KLK10 KLK11 KLK5 KLRC1 KMT2B KMT2C KMT2D KMT2E KMT5B KNG1 KRT18 KRT25 KRT28 KRT33B KRTAP5-1 KRTAP5-11 L3MBTL2 L3MBTL4 LAMA1 LAMA4 LAMB4 LAMP2 LARP4B LARS1 LCE2A LDB2 LEP LGALS4 LILRA2 LILRA4 LILRB1 LIMCH1 LIMK2 LIN9 LIX1 LMLN LOXL2 LPA LPO LRBA LRGUK LRIG3 LRP2 LRP4 LRPPRC LRRC40 LRRC42 LRRC70 LRRC74B LRRC8E LRRFIP1 LRRIQ1 LRRK1 LRRN4CL LRTM3 LSM14A LTA LTBP3 LYRM9 LYSMD3 MACROD2 MACROH2A1 MAGEH1 MAGEL2 MAGI2 MAGT1 MALRD1 MAML1 MANBA MAP2K3 MAP3K1 MAP3K5 MAPK8 MAPRE3 MARCO MARF1 MARK1 MAZ MCC MCF2 MCM2 MCRIP2 MED12L MED24 MEOX2 MERTK METTL13 METTL17 METTL25 METTL3 MFN1 MGA MICU3 MIDN MIGA2 MMP10 MORC1 MPV17L2 MRC2 MROH5 MRPL17 MRPS35 MRTFB MSI1 MSRB3 MTA3 MTDH MTFR2 MTR MTSS2 MTUS2 MUC12 MUC19 MUC4 MUC5AC MUC5B MUCL3 MYBBP1A MYBPC1 MYH4 MYH6 MYH7 MYH7B MYLK MYLK3 MYLK4 MYO18A MYO9A MYOF MYOM1 MYOM3 MYOZ2 NAA80 NANOS1 NAP1L3 NAPG NAV2 NAV3 NBN NBPF1 NBPF10 NBPF11 NBPF19 NBPF26 NBPF3 NBPF8 NBPF9 NCAN NCAPG2 NCAPH NCF2 NCKAP5 NCOR2 NDUFA7 NDUFAF1 NDUFAF5 NDUFB11 NEBL NEIL1 NEK3 NEMP1 NEU3 NEUROD1 NEUROD4 NF1 NFKB2 NFKBID NFRKB NGDN NHS NHSL1 NID1 NID2 NLGN3 NLGN4X NLN NLRC5 NLRP1 NLRP11 NLRP14 NLRP4 NLRX1 NME8 NNMT NOD1 NOL8 NOP14 NOS1 NOX4 NPBWR2 NPC1L1 NPEPPS NPHP4 NPIPB13 NPIPB2 NPIPB7 NPM1 NPR3 NPY2R NQO1 NR2C1 NR5A2 NRDC NSFL1C NSMAF NT5E NTSR2 NUDC NUFIP2 NUP153 NUP188 NUP205 NUP58 OBSCN ODAD4 OGDH OGG1 OLAH OLFM3 OLFM4 OLFML2A OLIG1 OLIG3 ONECUT1 OPLAH OPN3 OPN5 OPRL1 OR10G9 OR11L1 OR12D1 OR14K1 OR1I1 OR1S1 OR1S2 OR2F2 OR2G2 OR2J3 OR2M4 OR2T2 OR4A47 OR4D2 OR4E1 OR51F1 OR51S1 OR52I2 OR5H1 OR5K2 OR5L2 OR6C75 OR6M1 OR6Q1 OR6T1 OR7E24 OR8B3 OR8J1 ORMDL3 OSGEPL1 OTOF OTOG OTUD3 OTUD7A P3H2 PAK1 PAK2 PAMR1 PAN2 PAN3 PARP12 PARP3 PASK PBK PCARE PCDH15 PCDHA10 PCDHAC1 PCDHB15 PCDHB3 PCDHGA10 PCDHGA12 PCK1 PCLO PCM1 PCNX1 PCNX3 PCSK2 PCSK5 PCSK6 PCSK7 PDCD1 PDE10A PDE1C PDE2A PDE3A PDE3B PDE4C PDE6A PDLIM3 PDS5B PDSS1 PEAK1 PEAR1 PECAM1 PELI1 PERP PFKM PGAP1 PGP PHF20L1 PHF21B PHF8 PHLPP1 PIGF PIGQ PIK3C2G PIP5K1C PIWIL1 PKD1L1 PKD2 PKDREJ PKHD1L1 PKP3 PKP4 PLA2G4C PLEC PLEKHA4 PLEKHA7 PLEKHG4B PLEKHH2 PLEKHH3 PLOD2 PLP2 PLSCR4 PM20D2 PMEPA1 PMFBP1 PML PMS1 PNCK PNISR PNLIPRP1 PNPLA4 POLD2 POLR1B POLR1E POM121L12 POTEB3 PPDPFL PPFIA3 PPFIBP2 PPIA PPP1R26 PPP1R9A PPP6R3 PRAMEF17 PRDM2 PRDX3 PRELP PREX1 PREX2 PRG3 PRG4 PRKAA2 PRKACB PRKCD PRKCG PRKDC PRMT2 PROX2 PRPS1L1 PRPS2 PRR14L PRRC2C PRRT4 PRSS36 PSKH2 PSMD2 PSMD5 PSME4 PSMF1 PSTK PSTPIP2 PTEN PTH2R PTMS PTPN13 PTPN23 PTPRN PTPRQ PUM1 PWWP2A PWWP3A PYROXD1 PYROXD2 QSER1 R3HCC1L RAB11FIP1 RAB33B RAB3IP RAB41 RAB8A RABGAP1L RAD54L2 RAI14 RALGAPB RANBP10 RANBP17 RAPGEF4 RAPGEF5 RASAL2 RASGRP1 RASSF4 RAVER1 RB1 RB1CC1 RBM47 RBMX2 RBMXL3 RBP3 RCBTB2 REEP1 REPS2 RESF1 RET REXO5 RFC3 RFPL4A RFX1 RGL2 RHOBTB3 RHOJ RIMBP2 RIOK2 RIPOR1 RLIM RNF139 RNF175 RNF212B RNF213 RNF6 RNFT2 ROBO1 ROBO2 ROGDI RPAP3 RPGRIP1L RPL36A RPL4 RPS3A RPS6 RPS6KC1 RPTN RSAD1 RTL8B RTP2 RUFY3 RUNX1 RXFP4 RYR1 RYR2 S100B SACK1B SACK1G SAGE1 SALL3 SAMD4A SAMD8 SARM1 SAXO5 SCAF8 SCAND1 SCAPER SCFD2 SCG2 SCN4A SCO1 SCPEP1 SCUBE3 SCYL3 SDK1 SEC14L5 SEC63 SEMA3A SEMA6D SEPTIN6 SERAC1 SERPINA10 SERPINB3 SERPINF2 SERPING1 SERTAD2 SESN1 SEZ6L SF3B1 SF3B3 SFRP4 SFSWAP SGSM3 SH2D3A SHISA8 SHROOM2 SIAH3 SIDT1 SIM1 SIMC1 SIPA1L1 SIPA1L3 SIRPB1 SIX2 SKIC3 SKOR1 SLAMF6 SLC10A7 SLC12A1 SLC12A7 SLC13A4 SLC14A2 SLC15A3 SLC16A10 SLC22A6 SLC24A2 SLC24A4 SLC25A12 SLC25A4 SLC26A4 SLC26A7 SLC27A1 SLC29A4 SLC2A1 SLC2A4 SLC34A1 SLC34A2 SLC39A1 SLC39A12 SLC4A1 SLC6A17 SLC6A3 SLC6A4 SLC6A8 SLC9A3 SLC9A9 SLC9B1 SLCO3A1 SLFN14 SLIT1 SLIT2 SLTM SLX4IP SMAP1 SMG1 SMG6 SMIM7 SNED1 SNF8 SNRNP200 SNRPA1 SNW1 SNX30 SNX9 SOAT1 SOX1 SOX14 SP110 SP140 SPAG17 SPAG9 SPDYE16 SPOCD1 SPTBN5 SRCAP SRCIN1 SRGAP2C SRGN SRL SRPK1 SRR SRRM5 SRSF11 SSR4 SSX1 SSX3 ST13 ST18 STARD10 STARD13 STARD3 STIP1 STK10 STK3 STK31 STON1 STOX2 STRA6 STRIP2 STRN3 SULT1A3 SUN1 SUPT16H SUPT6H SUSD5 SVEP1 SYCP2 SYN1 SYNC SYNPO TAF4 TAS2R10 TBC1D17 TBC1D3F TBCD TBCEL TBX3 TBXAS1 TCF20 TCF7 TCN2 TDRD1 TDRD12 TEKT5 TENM2 TENM3 TENT5D TERB2 TESK2 TET3 TEX10 TFDP1 TGFBRAP1 TGIF2LX TGM7 TGS1 THNSL1 THOC5 THSD7B TIPE2 TJP2 TKFC TKTL1 TLCD3B TLE6 TLL1 TLR5 TM4SF18 TMEM106B TMEM116 TMEM131 TMEM132B TMEM132C TMEM132E TMEM151B TMEM200C TMEM221 TMEM59 TMEM63A TMEM8B TMEM94 TMF1 TMPRSS11D TMPRSS15 TMT1B TNFAIP2 TNN TNNI2 TNNT1 TNXB TOGARAM1 TOP3A TP53 TP53BP1 TP53BP2 TP53TG3D TP73 TPP2 TPRN TPT1 TPTE2 TPX2 TRAF2 TRAF6 TRAF7 TRANK1 TRDMT1 TRIM38 TRIM51G TRIM64C TRIM65 TRIM71 TRIO TRIOBP TRIP12 TRIP4 TRIP6 TRIT1 TRPM4 TRPV6 TRRAP TSFM TSKS TSPAN33 TTC14 TTC21B TTC7A TTLL5 TTN TUBA1B TULP1 TUT1 TUT4 TUT7 TWSG1 TXNDC16 UBAP2L UBL5 UBN1 UBOX5 UBR1 UBR2 UCHL1 UGDH UGGT2 UGT2B10 UGT2B11 UGT2B28 UGT2B4 UNC119B UNC13A UNC13C UNC5C UNC93A UPF3A USH2A USP17L1 USP2 USP22 USP24 USP28 USP32 USP34 USP37 USP6 UTP25 VARS2 VEGFD VEZF1 VIRMA VN1R2 VPS13C VPS72 VPS8 VWA3B VWA8 WAC WDR25 WDR26 WDR31 WDR33 WDR37 WDR43 WDR87 WDR90 WDR93 WFDC10B WNK1 WNK4 XBP1 XIRP2 XXYLT1 ZAN ZBED11 ZBTB37 ZCCHC8 ZDHHC13 ZDHHC17 ZFHX3 ZFP64 ZFYVE21 ZGRF1 ZHX2 ZMYM4 ZMYND10 ZNF12 ZNF135 ZNF142 ZNF177 ZNF197 ZNF215 ZNF217 ZNF222 ZNF232 ZNF266 ZNF267 ZNF273 ZNF280D ZNF283 ZNF302 ZNF316 ZNF394 ZNF404 ZNF407 ZNF420 ZNF423 ZNF429 ZNF43 ZNF433 ZNF440 ZNF442 ZNF528 ZNF530 ZNF554 ZNF569 ZNF587 ZNF594 ZNF609 ZNF610 ZNF618 ZNF624 ZNF662 ZNF680 ZNF681 ZNF708 ZNF709 ZNF711 ZNF718 ZNF726 ZNF730 ZNF736 ZNF766 ZNF792 ZNF804A ZNF837 ZNF845 ZNF92 ZNF93 ZNG1F ZPBP ZPBP2 ZSWIM6
Column: 40478_2025_2001_MOESM4_ESM.xlsx-HER2-enriched-Hugo_Symbol

Genes (683): ABCA12 ABCB5 ABCC12 ABCC4 ABHD3 ABHD5 ABI3BP ABRA ACE2 ACOT12 ACOX3 ACSM6 ADA2 ADAM22 ADAM23 ADAMTS20 ADCY1 ADGRA3 ADGRB3 ADGRV1 ADPRHL1 AGO1 AHNAK AKAP6 ALG9 ANGPTL8 ANKRD12 ANKRD36 ANKRD52 AOAH AOC3 AP2A2 APOL6 APP AQR AREL1 ARHGAP10 ARHGAP5 ARHGEF1 ARHGEF25 ARID2 ARL6IP1 ARPC1B ART3 ASB14 ASB9 ASPHD2 ATAD3B ATF6 ATG2B ATP2C2 ATP5IF1 ATP6V0A1 ATP6V1C1 ATP7B ATRN BACC1 BBS2 BBS7 BCLAF1 BEND2 BEST3 BIRC6 BLTP3B BLZF1 BRI3BP BTAF1 BTBD9 C11orf71 C18orf21 C19orf44 C1QTNF7 CABIN1 CABLES1 CACNA1G CADM2 CALM3 CARD8 CARS1 CARS2 CASZ1 CCDC124 CCDC136 CCDC158 CCDC25 CCDC39 CCDC9 CCP110 CD44 CDADC1 CDC16 CDC27 CDC42BPA CDC42SE1 CDC73 CDCA7 CDH10 CDHR3 CDON CEP126 CEP162 CEP20 CEP83 CFAP119 CFAP58 CHD4 CHD6 CHD8 CHD9 CHMP6 CHRDL2 CHST11 CIART CILK1 CLEC4D CNKSR1 CNNM2 CNOT1 CNOT4 CNTLN CNTRL COL5A2 COL9A1 COMMD7 CPNE8 CPS1 CR1 CROCC CROT CSMD1 CSNK1G3 CSPP1 CUBN CUL3 CWF19L2 CXCR6 CYP4V2 DAAM2 DAPK1 DAW1 DAZAP1 DBF4B DBT DCLRE1C DCTN4 DDX42 DENND1A DESI2 DLGAP1 DMXL2 DNA2 DNAH1 DNAH14 DNAH17 DNAH6 DNAH7 DOC2B DOCK6 DOP1B DPH1 DUS2 DVL3 DYNC1LI1 DYNC2H1 ECT2 EDEM1 EDEM3 EHMT1 EI24 ELAPOR2 ELF2 ELP1 EME2 EML4 EML5 ENPP6 ENTREP3 EPHA1 EPHA3 EPHX1 EPHX4 EPRS1 EPS15L1 EVL EXOC3 EXOG EZH2 FABP12 FAM111B FAM120A FAM227B FAN1 FANCB FAS FASN FCGR2B FCHSD2 FCRL2 FEM1B FERMT3 FMN2 FN1 FNBP1L FNDC1 FOXN3 FREM2 FRYL FURIN FYCO1 GABRR3 GAK GALM GALNT10 GAPVD1 GAR1 GARIN5B GARRE1 GART GHRL GK GK5 GKAP1 GLOD4 GLT8D1 GNAL GNRHR GPLD1 GPR132 GRHL2 GSTO1 GUCY2C GUSB GXYLT2 HCCS HDAC3 HDAC4 HDAC5 HEATR1 HEATR5A HEG1 HEPHL1 HERC2 HGF HLA-B HLA-DQB1 HMCN2 HNMT HNRNPH1 HNRNPM HOMER2 HSD17B4 HSD17B7 IBTK IER5L IFT172 IGSF3 IKZF3 ILDR1 ILDR2 ING3 INO80 INSIG1 IRAG1 ISCU ITGAV ITPRID2 JMJD4 JUNB KAT6A KCNQ4 KCNT2 KCTD2 KDM1A KDSR KIAA0319L KIAA0586 KIAA1671 KIF1B KIF24 KIF2A KIRREL1 KLC1 KLF7 KLHL11 KLHL17 KLRF1 KMT2C KPNA1 KPNA2 KRABD5 KREMEN2 KRI1 KRT84 KRTAP3-2 KRTAP5-3 KTN1 L1CAM LAMB1 LANCL1 LCOR LDAF1 LILRB2 LIMD1 LINGO4 LMX1A LRP1B LRP2 LRP4 LRPPRC LRR1 LRRC8C LRRK1 LTBP1 LTBP3 MACC1 MACF1 MAGI3 MAGT1 MAMDC4 MAN1B1 MAN2A1 MAP2K3 MAP3K14 MAP3K2 MAP4 MAP7 MAPKAPK2 MATN3 MAX MCC MCM4 MED27 MELTF MEMO1 METTL24 METTL8 MFSD12 MIA3 MIB1 MIMS1 MIX23 MLYCD MMP1 MMP14 MORC4 MOV10L1 MPHOSPH6 MRPL4 MRPL45 MTERF2 MTF1 MTHFD2L MTMR6 MUC19 MUC6 MUTYH MYBPC3 MYH4 MYLK4 MYO15A MYO5A MYO5C MYO9B MYOF NACC1 NASP NAXD NAXE NBEAL1 NBN NBR1 NCAM2 NDUFAB1 NDUFB5 NDUFS7 NDUFS8 NEB NEDD4L NEO1 NET1 NFYC NIBAN2 NIPBL NPIPB7 NPPB NPR2 NRDC NRG4 NUSAP1 NXF3 OC90 ODAM OGT ONECUT2 OR12D1 OR2M5 OR52K2 OSBP OSBPL1A OSBPL8 OTOF OTOG OTOP3 OTUD3 P4HB PANK3 PATL2 PBK PCDH15 PCDH9 PCM1 PCNX1 PCSK2 PCYT1A PDCD6IP PDE1C PDE8A PDK1 PGBD5 PGM2L1 PHF11 PHF3 PIEZO1 PIK3AP1 PIP5KL1 PIPOX PLEKHA8 PLEKHB2 PLEKHG2 PLEKHG4 PLEKHG4B PLPPR3 PNMA8A POFUT2 POGZ POLD3 POLL POLR3B POTEE PPAT PPFIA2 PPFIA3 PPIP5K2 PPM1N PPP1R12A PPP1R12B PPP2R5D PPP5C PREX2 PRKD1 PRMT2 PRMT3 PRORP PRSS54 PRUNE2 PSMA5 PSMD1 PSMD3 PTH1R PTN PTPRD PTPRG PTPRJ PTPRR PUM1 PYROXD2 RAB11FIP5 RAB31 RAB4A RAD9B RALGAPA1 RANBP3 RAP1GAP RAPGEF6 RAPH1 RARS1 RAVER1 RBP5 RECQL RELCH RELN RET REXO5 RGS22 RIMBP2 RNF34 ROBO1 RPL21 RPS15A RPS3A RPS6KA1 RPS6KA3 RPS6KA5 RSRC2 RTN3 RXRG RYR1 RYR2 SACM1L SAR1A SCFD1 SCN3A SCN9A SCP2 SDCBP SDR39U1 SECISBP2L SENP6 SERPINA9 SERPINB5 SETD1A SETD5 SETDB1 SH2D3C SH3BP2 SH3BP4 SH3PXD2A SHE SIN3B SLC10A2 SLC12A2 SLC14A1 SLC16A11 SLC30A8 SLC37A1 SLC39A3 SLC4A10 SLC51A SLC6A11 SLC6A15 SLC8A1 SLC9A2 SLC9A7 SLIT1 SMARCA2 SMC2 SMUG1 SNX6 SON SOX5 SPAG16 SPC25 SPEF2 SPEM2 SPG7 SPMIP7 SPNS3 SPON1 SRRM1 STAB2 STAP2 STARD3 STK38 SULF2 SULT1B1 SUN3 SUPT20HL1 SYCP1 SYN1 SYT15 SYT16 SYTL2 TADA2A TANGO2 TBC1D13 TBC1D9 TBX19 TCFL5 TCP11L1 TCTN2 TDRD1 TFIP11 TFRC THOC2 THSD7A TJP3 TLE6 TLN1 TLN2 TLR2 TMEM184B TMEM221 TMEM245 TMEM52B TMEM9 TMEM94 TMLHE TMOD2 TNKS2 TOM1L1 TP53BP1 TPGS2 TRANK1 TRAP1 TRIM15 TRIM42 TRIO TRIP11 TRIP12 TRUB1 TTC3 TTC6 TTC7B TTF1 TUBA1A TUBA4A TUBD1 TXNDC12 UBA7 UBE4B UBN1 UBR4 UBTF UCK2 UGT8 UMOD UNC13B UNC13C UNG UNKL UPF3A USF2 USF3 USP17L13 USP25 USP30 USP33 USP38 USP43 VCAN VEZF1 VIPAS39 VIPR1 VLDLR VPS54 WASF1 WDR17 WDR19 WDR26 WDR33 WDR64 WDR82 WFS1 WIPF3 WNK1 WSB2 WWP1 XIRP1 XPOT XRN1 ZBED8L ZBTB49 ZBTB7B ZC2HC1B ZC3H14 ZC3H7B ZDHHC20 ZEB1 ZFHX2 ZFP2 ZFYVE19 ZFYVE28 ZMYM4 ZNF157 ZNF197 ZNF20 ZNF407 ZNF416 ZNF436 ZNF500 ZNF514 ZNF525 ZNF548 ZNF555 ZNF600 ZNF678 ZNF718 ZNF830 ZSCAN18 ZSWIM1 ZSWIM4 ZYG11B ZZZ3
Column: 40478_2025_2001_MOESM4_ESM.xlsx-Normal-Hugo_Symbol

Genes (85): ABCA13 ABI3BP ACAT2 ADAMTS5 ADCY7 ANGPTL2 APC2 APOBEC3G APOD APOL3 AREG ATP1A2 BCL11B BNC2 C7 CCDC80 CCN5 CDC20 CIITA CILP CKS2 CLDN3 COL15A1 COL6A2 CRYAB CXCL14 CXCL17 CYBB DNAJB1 DNM1 DOCK2 DUSP1 ERAP2 ERVMER34-1 ESCO2 FANCD2 FGF7 GAPDH GAS1 GBP1 GPM6B H2AZ1 H4C2 HLA-DQA1 HSPA1A HSPA1B IGF1 IGSF6 IL16 IRF4 ITGAL JAK3 LAMC3 LRP1B LRRC15 LRRC42 LSP1 MAF MMP2 MORN2 MT-ND4L MXRA5 MYRF NLRC3 NOMO1 NTRK3 PLXNC1 POLR2L PSTPIP1 RNF180 RUNX1T1 SERPINF1 SF3B6 SLC38A11 ST3GAL5 TBC1D10C TFF3 TM9SF2 TMEM119 TMEM176B TRAF1 TREM1 TTYH1 UBB ZIC1
Column: 40478_2025_2001_MOESM5_ESM.csv--Gene_symbol

Paper: PMC12070617 (part 2 of 2)
